Paper: PMC3426473
Gene lists read by software from the paper's tables and supplementary files (Rummagene). Names were converted to human gene symbols, whatever the organism studied; row order is not kept.

Column: 1471-2164-13-206-S1.xlsx-DataForRobSpreadSheets-Human_Gene_Symbol
Caption: To estimate the frequency of misannotations of rhesus genes, the first **1**  Additional file 1Supplementary Table 1. List of misannotations of the first 100 genes on rhesus chromosome 20  Click here for file
Genes (97): AXIN1, CAPN15, DECR2, WDR90, C1QTNF8, RAB26, NPRL3, MRPL28, JMJD8, MSLN, ANTKMT, SYNGR3, TPSB2, TBL3, NHERF2, UBE2I, NME4, MCRIP2, HAGHL, LUC7L, TSC2, MEIOB, TELO2, RNF151, NPW, METTL26, RAB40C, PTX4, RPL3L, PRR35, CIAO3, HBZ, RPS2, MAPK8IP3, RPUSD1, FBXL16, RHBDF1, TPSD1, PIGQ, HBM, CCDC78, PDIA2, ARHGDIG, NDUFB10, MRPS34, STUB1, ZNF598, FAHD1, PGAP6, CHTF18, HAGH, TPSG1, NME3, CLCN7, METRN, SNRNP25, SPSB3, POLR3K, EME2, SOX8, MSRB1, GNPTG, RHOT2, CRAMP1, NOXO1, SSTR5, WDR24, NUBP2, IGFALS, UQCC4, GFER, TPSAB1, LMF1, HBQ1, NTHL1, RAB11FIP3, HS3ST6, UNKL, CCDC154, HBA2, HBA1, RGS11, RHBDL1, NHLRC4, MLST8, FAM234A, MPG, WFIKKN1, PKD1, TMEM204, TRAF7, BAIAP3, TSR3, IFT140, GNG13, CASKIN1, CACNA1H

Column: 1471-2164-13-206-S1.xlsx-DataForRobSpreadSheets-Rhesus_Gene_Symbol
Genes (76): ZNF598, HAGH, RNF151, CACNA1H, NPW, RHBDF1, IFT140, WFIKKN1, PIGQ, NOXO1, SOX8, TPSB2, RAB40C, CLCN7, AXIN1, STUB1, TMEM204, CRAMP1, SNRNP25, RAB11FIP3, GNPTG, FAM234A, HBA2, TRAF7, FBXL16, PKD1, MSRB1, SYNGR3, MAPK8IP3, NTHL1, MRPL28, DECR2, SPSB3, NPRL3, CCDC78, EME2, SSTR5, MEIOB, WDR90, TSR3, GFER, CAPN15, C1QTNF8, LUC7L, BAIAP3, UBE2I, RHOT2, ARHGDIG, TPSG1, PGAP6, CIAO3, RGS11, RPL3L, HBM, HBQ1, CHTF18, HBZ, MPG, JMJD8, TSC2, NME4, TELO2, NUBP2, PDIA2, HAGHL, MRPS34, NDUFB10, NHERF2, RPUSD1, CCDC154, MSLN, TBL3, MCRIP2, CASKIN1, WDR24, RHBDL1
